Paper: PMC8052246
Source: Rummagene, which extracts columns of genes from supplementary tables. Genes are given as human symbols even where the study used another organism, and not in the table's order.

Column: 439_2020_Article_2248.nxml--Gene
Caption: For instance, CYP**1**  48 genes sorted by Splicing Index as modified in pregnancy diseasesCtrl expressionBAIAP2PLA2G2FFNDC3BRP11-113I22.1CLDN1HMHA1FLT1TXKCA10CPXM2CDY7PFLT4ACER3STAT4PSMD13FAM47E; FAM47E-STBD1; STBD1SPXNCKAP1NTRK2SPP1TNFRSF1B; MIR4632; MIR7846EIF1AYCYP19A1PSG4XISTFSTL3RPSA; SNORA62; SNORA6GABRE; MIR224; MIR452SH3BP5PDXDC2PBIN2SASH1LGALS8ST18HTRA4ATG2BDDX17CAP2BCAP29ORC4SLC6A10PP4HA1LYRM5DPP4ACOXLTIE1LGALS14LEP
Genes (39): ACER3, ACOXL, ARHGAP45, ATG2B, BAIAP2, BCAP29, BIN2, CA10, CAP2, CLDN1, CPXM2, CYP19A1, DDX17, DPP4, EIF1AY, ETFRF1, FLT1, FLT4, FNDC3B, FSTL3, HTRA4, LEP, LGALS14, LGALS8, NCKAP1, NTRK2, ORC4, P4HA1, PLA2G2F, PSG4, PSMD13, SASH1, SH3BP5, SPP1, SPX, ST18, STAT4, TIE1, TXK

Column: 439_2020_2248_MOESM2_ESM.xlsx-Table_S2b_PE_All_Surrogates-Unnamed_6
Caption: Supplementary file2 (XLSX 1394 KB)
Genes (1466): AASS, ABCC1, ABLIM2, ACAA2, ACAD11, ACOXL, ACSS3, ACTL7A, ACTR1A, ADAM2, ADAM33, ADAM9, ADAMTS3, ADCY4, ADGRF4, ADGRF5, ADGRL3, ADRB1, AEN, AFAP1, AFAP1L1, AFF3, AGMO, AGPAT2, AGTR1, AHNAK2, AHSP, AIF1L, AIMP1, AK3, AK4, AKR1A1, ALAS2, ALDH3A2, ALLC, ALOXE3, ALYREF, AMN1, AMPD3, AMZ2, ANGPT2, ANKMY2, ANKRD13D, ANKRD30B, ANKRD49, ANKRD53, ANXA3, ANXA6, ANXA7, AP1G1, AP1M2, APAF1, APOB, APOC3, APPBP2, APRT, ARHGAP15, ARHGAP29, ARHGAP31, ARHGAP42, ARHGAP44, ARHGAP45, ARHGAP8, ARHGEF28, ARID1B, ARID3A, ARL16, ARL17B, ARL3, ARL4A, ARL5A, ARL8B, ARMC2, ARMS2, ARPC5, ARRDC4, ARSK, ART4, ASB4, ASB8, ASF1A, ASPH, ASTE1, ATG4D, ATP10B, ATP13A2, ATP13A4, ATP1A1, ATP5F1B, ATP5MC3, ATP5MJ, ATP5PF, ATP6V0B, ATPAF1, ATPAF2, ATRAID, AUH, AURKAIP1, AZIN1, B3GALT5, B4GALT2, BABAM1, BACE2, BAG1, BAMBI, BASP1, BBS7, BCAM, BCKDHA, BCL2L13, BCL2L14, BCL6, BIN2, BLOC1S1, BLVRB, BMPR2, BNIP3L, BORCS7, BRAF, BROX, BRWD3, BST2, BTBD7, BTC, C12orf75, C19orf38, C19orf53, C1GALT1C1L, C1QTNF8, C1orf162, C1orf198, C1orf21, C1orf53, C2CD4C, C2orf81, C2orf92, C5orf22, C9orf72, CA10, CA13, CACNB4, CACTIN, CADPS2, CALD1, CALM1, CAMK1D, CAP2, CAPN6, CAPZB, CARHSP1, CASP4, CAST, CASZ1, CATSPER2, CATSPERB, CATSPERZ, CAV1, CBLL1, CCDC110, CCDC125, CCDC136, CCDC14, CCDC144A, CCDC30, CCDC71, CCDC82, CCDC97, CCK, CCKAR, CCND3, CCNG2, CCNT1, CCNT2, CD34, CD74, CDC26, CDC42EP2, CDK14, CDK17, CDK2AP2, CDK4, CDK5RAP1, CDKN1A, CDKN2AIP, CDNF, CDS2, CDY1, CDY2A, CDYL2, CELF4, CENATAC, CEP112, CEP15, CEP63, CEP76, CERK, CERS2, CETP, CFAP20, CFAP65, CHCHD2, CHD7, CHMP2A, CHMP5, CHRAC1, CHRM1, CHURC1-FNTB, CIB2, CITED2, CITED4, CKS1B, CLDN1, CLDN16, CLDN23, CLEC12A, CLEC20A, CLEC7A, CLINT1, CLIP4, CLMN, CLOCK, CNBP, CNGA1, CNOT6, CNOT6L, CNST, CNTLN, COL1A1, COL27A1, COL4A1, COL5A1, COL5A2, COL6A2, COL6A3, COMMD9, COP1, COPE, COPS7A, COPZ1, COQ10B, COQ4, CORO1B, CORO2A, COX14, COX4I1, COX6A1, COX7B, COXFA4, CPPED1, CPXM2, CRACD, CRADD, CRBN, CREB3, CREB5, CRELD1, CRHBP, CRIP1, CRIPT, CRLF1, CRYBG2, CSNK1E, CSRNP1, CST11, CSTPP1, CTSV, CXCL6, CXorf49B, CYB561A3, CYB5D2, CYB5R4, CYP2A7, CYP2J2, CYP3A4, CYP4F3, CYTH1, CZIB, DAAM2, DACH2, DAD1, DAZAP2, DCAF1, DDHD2, DDT, DDX28, DDX43, DDX55, DEDD, DEF6, DEFB126, DEFB128, DENND2B, DENND2C, DENND2D, DENND4A, DEPP1, DGKD, DGLUCY, DGUOK, DHDDS, DHX30, DHX37, DIABLO, DIDO1, DIO2, DIPK2B, DIRAS2, DLGAP2, DMPK, DMRT1, DNAH6, DNAJC28, DNAJC6, DNASE2, DNMBP, DNPH1, DOCK1, DOCK2, DOCK9, DOLPP1, DPEP2, DPF2, DPM3, DPP4, DPP7, DPPA2, DPYSL2, DRD4, DRG1, DSN1, DST, DSTNP4, DUS2, DUSP16, DUSP4, DUX4, DYNC1LI1, DYNLRB1, DYRK1B, DZIP1, E2F8, EAPP, ECD, ECH1, ECHDC2, EDA2R, EEF1AKMT1, EFHB, EFNA4, EGLN1, EGLN3, EGR1, EHBP1, EIF2A, EIF2AK1, EIF2B2, EIF3K, EIF3L, EIF4A3, EIF4G3, EIF5A, EIF5AL1, EIF6, ELF1, ELMO1, ELOC, EMC2, EMC4, EMC6, EMD, EME1, ENAH, ENAM, ENG, ENSA, EPB41, EPB42, EPC1, EPGN, EPHB3, EPHB6, EPO, EPYC, ERBB4, ERCC1, ERGIC1, ERO1A, ERO1B, ETS1, EVA1B, EXOC4, EXOC6B, EXOSC1, FAAP24, FABP4, FABP5, FABP7, FAF1, FAM184A, FAM24A, FAM53A, FAM8A1, FAM90A1, FANCD2OS, FAS, FAT4, FBL, FBN1, FBXO25, FCER1A, FCGBP, FCGR2B, FCGR2C, FCRLB, FGD5, FGD6, FGF18, FHIP2A, FIP1L1, FKBP10, FLNA, FLNB, FLT1, FLT3LG, FMN1, FNBP1L, FNDC3A, FNDC9, FNIP1, FNTB, FOLR3, FOXG1, FOXJ2, FOXL2NB, FOXN2, FOXO3, FOXP2, FRMD4A, FSTL3, FXN, FXYD7, FYN, FZD7, G6PC3, GABARAPL1, GABRA4, GABRB1, GALM, GALNT3, GAPT, GATC, GCFC2, GCLM, GCNT1, GDA, GDI1, GDPD1, GEMIN2, GEMIN5, GEMIN6, GET3, GET4, GFUS, GFY, GIMAP6, GJC1, GK3, GLCCI1, GLCE, GLE1, GLIS3, GNAL, GNG12, GNPTAB, GOLGA6A, GOLGA7, GOLGA8B, GOLGA8O, GOLT1A, GOSR1, GOT1, GPAT3, GPER1, GPKOW, GPR139, GPR155, GPR157, GPR180, GPR68, GPX3, GPX7, GRAP2, GRB7, GRHL1, GRID2, GSG1L, GSK3A, GSTK1, GSTP1, GTF2F2, GTF2IRD2B, GTF3C5, GTPBP3, GUF1, GULP1, GYPA, GYPB, GYPE, GZMH, H1-10, H1-2, H2AC15, H2AC6, H2AC8, H2BC12, H2BC12L, H2BC13, H2BC18, H2BC21, H3C6, H4C16, HACD3, HAL, HBA1, HBA2, HBM, HBP1, HBZ, HCAR2, HEMGN, HERC3, HEXB, HEY1, HHAT, HHIP, HHIPL1, HIGD2A, HILPDA, HIP1, HIP1R, HIPK2, HK2, HLA-DRA, HLA-DRB1, HMBS, HMG20B, HMGN3, HMGN5, HNRNPA2B1, HNRNPCL2, HOXA13, HPD, HSD11B2, HSD17B1, HSD17B14, HSD3B2, HSFX1, HSPA2, HSPB8, HSPE1-MOB4, HSPG2, HTATIP2, HTR3A, HTRA4, HUNK, HYAL4, HYCC1, HYOU1, IDH2, IDH3A, IDH3G, IFI27, IFNAR1, IFNL1, IFT20, IFT52, IFTAP, IGF2, IGF2BP1, IGFBP4, IGFBP5, IGLL1, IL12B, IL13RA2, IL1R2, IL6R, ILF2, INO80B, INPP5D, INVS, IPMK, IQCK, IQSEC2, IST1, ITGA6, ITGA9, ITGB1, ITIH1, ITPK1, ITPR2, IZUMO2, JAM2, JAM3, JHY, KAT5, KAT7, KAT8, KBTBD11, KCMF1, KDR, KEAP1, KIAA1217, KIAA1549, KIF14, KIT, KLF11, KLF16, KLF7, KLHL1, KLHL24, KLK15, KLK6, KLKB1, KLRF1, KMT2E, KPNA1, KRT14, KRT26, KRT27, KRT73, KRTAP1-1, KRTAP1-3, KRTAP1-5, KRTAP10-2, KRTAP10-9, KRTAP15-1, KRTAP2-4, KRTAP29-1, KRTAP5-2, KRTAP5-7, KRTAP9-3, KSR1, L1TD1, L3MBTL3, LAMB1, LANCL2, LCE1A, LCP1, LDHA, LDLRAD2, LEMD1, LEP, LEPROTL1, LGALS13, LGALS2, LHFPL2, LHFPL4, LIMD1, LIN37, LIN52, LIN7A, LINGO4, LIPA, LMNB1, LMOD1, LNX2, LPAR1, LRCH4, LRGUK, LRIT2, LRP6, LRRC30, LRRC32, LRRC41, LRRC58, LRRC8E, LRRTM1, LSM10, LSM12, LSM3, LTA, LTAP1, LY86, LYLDT1, LYNX1, LYPLA2, MAD2L2, MAGEA10, MAGEA8, MAGEB18, MAN1A1, MANEA, MANF, MAP1LC3C, MAP3K13, MAP4K3, MAP7D3, MAPK6, MAPK8, MAPKBP1, MAPRE2, MATN3, MB21D2, MBD3L2, MBOAT2, MCEMP1, MCHR2, MCUR1, MECOM, MED1, MED19, MED27, MEF2A, MEIS1, MERTK, METTL26, METTL5, MFAP3, MFSD12, MFSD2B, MGAT2, MICAL3, MIER3, MIOS, MIPEP, MLF2, MLKL, MLST8, MLXIP, MMAB, MME, MMP16, MOB3B, MOB4, MOK, MOSPD1, MOXD1, MPDZ, MPRIP, MPV17, MROH1, MROH8, MRPL1, MRPL10, MRPL14, MRPL21, MRPL37, MRPL45, MRPL46, MRPS11, MRPS15, MRPS18B, MRPS23, MRPS30, MRRF, MRS2, MRTO4, MS4A14, MS4A7, MSL1, MTCH2, MTF1, MTFR1, MTHFR, MTMR8, MUC1, MXI1, MXRA7, MYBPC3, MYD88, MYH11, MYH2, MYNN, MYO10, MYO7A, MYO7B, MYO9A, MYOF, MYOZ3, NAA20, NAGK, NAIP, NAT1, NAXE, NCAPH2, NCMAP, NCOR2, NDFIP1, NDRG3, NDUFA3, NDUFA7, NDUFA9, NDUFAB1, NDUFAF3, NDUFB11, NDUFB4, NDUFB6, NDUFB9, NDUFV2, NECTIN2, NECTIN4, NEK7, NEMP1, NEXMIF, NFASC, NFATC1, NFE2L2, NFU1, NHERF2, NHSL2, NID1, NID2, NIF3L1, NIPAL1, NIPSNAP1, NKRF, NMNAT2, NNAT, NOCT, NOG, NOP2, NPHP3, NR1D2, NR3C2, NRCAM, NREP, NRF1, NRIP1, NSD2, NSFL1C, NSUN6, NTAN1, NTRK2, NUAK1, NUBP1, NUDT5, NUMB, NUP188, NUP37, NUP43, NUTF2, NWD2, NXT2, OAZ1, ODAD1, OGFOD1, OGN, OMD, OPCML, OPN1MW, OPN1MW2, OR11A1, OR11H4, OR14K1, OR1R1, OR2G6, OR2M3, OR51D1, OR52N4, OR5A1, OR5AL1, OR5D13, OR5H1, OR6C4, OR6C65, OR6C75, OR7A17, OR7A5, ORC4, OSBPL2, OSER1, P2RY1, P2RY4, P4HA1, PA2G4, PACS2, PACSIN3, PAG1, PAPPA2, PARL, PARP12, PASD1, PAXX, PBXIP1, PCBP3, PCDH17, PCED1B, PCIF1, PDCD6IP, PDE4D, PDE7B, PDE8B, PDGFRB, PDIA4, PDK2, PDLIM5, PDZD11, PECAM1, PEX11B, PEX11G, PEX19, PFKP, PFN2, PGAP3, PGM1, PHACTR2, PHC3, PHEX, PHF10, PHF5A, PIAS1, PICALM, PIK3CB, PIP4K2A, PIP5K1A, PKD2L2, PKIA, PLA2G7, PLAC1, PLAC8, PLAU, PLCB1, PLCL1, PLCL2, PLEC, PLEKHA2, PLEKHF1, PLEKHO2, PLOD1, PLOD2, PLPP2, PLPP3, PLPPR1, PLXDC2, PMS2, PMVK, PODXL, POFUT4, POLQ, POLR2C, POP7, POU2F1, POU5F1B, PPARGC1A, PPFIBP1, PPIAL4G, PPIB, PPIC, PPID, PPME1, PPP1CA, PPP1R11, PPP1R1C, PPP1R3C, PPP1R7, PPP2CA, PPP6C, PRAMEF10, PRCC, PRCD, PRDM14, PRDM4, PRDM9, PREB, PRELP, PREX1, PRKAB2, PRKAG1, PRKAR2B, PRKCD, PRKD3, PRL, PRM1, PRMT3, PRMT5, PRODH, PROSER1, PRRX1, PRSS12, PRTG, PSMA1, PSMA2, PSMA3, PSMA4, PSMA6, PSMA8, PSMB1, PSMB3, PSMB7, PSMC3, PSMC4, PSMD3, PSMD7, PSMD8, PTAFR, PTDSS1, PTK2, PTMS, PTN, PTP4A2, PTPN13, PTPN3, PTPN6, PTPRB, PTPRO, PTRHD1, PTTG2, PUF60, PWWP3B, QPCT, QRICH1, R3HCC1, RAB14, RAB23, RAB31, RAB35, RAB3B, RAB42, RAB6B, RAB8B, RAD23A, RAD51AP2, RAE1, RANBP9, RARS1, RASAL2, RASGRF2, RASL11B, RAVER2, RBM3, RBM38, RBPMS, RBX1, RCN3, RDH13, RDH5, RDM1, RELL1, RETSAT, RFX2, RGS8, RGSL1, RHOD, RHOT1, RHOV, RHPN2, RICTOR, RNASEH2B, RNF114, RNF13, RNF181, RNF223, RNF25, RNF38, RNF39, RP9, RPL18A, RPL7A, RPP38, RPS21, RPS6KA1, RPS6KA2, RSL1D1, RSPO3, RSU1, RTCB, RTF1, S1PR1, SACK1B, SAG, SAMD9, SASH1, SBDS, SCAMP2, SCARB1, SCD, SCIN, SCN2A, SCNN1B, SCYL3, SDHB, SDR42E2, SEC22B, SEC22C, SEC61A2, SEMA3E, SEMA4B, SEMA4C, SEMA4D, SEMG1, SENP1, SEPHS2, SERPINA3, SERPINA4, SERPINB10, SERPING1, SERTAD1, SERTAD3, SESN3, SETD9, SF3B4, SFXN3, SFXN4, SGSM2, SH3BP5, SH3PXD2A, SH3RF1, SI, SIGMAR1, SIPA1L2, SIRPA, SIRPB2, SKIC8, SLAIN2, SLC16A1, SLC16A14, SLC16A4, SLC19A3, SLC1A3, SLC1A4, SLC20A1, SLC23A2, SLC25A20, SLC25A26, SLC25A37, SLC25A6, SLC29A3, SLC2A10, SLC2A14, SLC2A3, SLC2A6, SLC35A5, SLC35B1, SLC35D1, SLC38A1, SLC39A13, SLC41A3, SLC44A1, SLC45A4, SLC4A1, SLC68A1, SLC6A8, SLC71A1, SLC9B1, SLCO5A1, SLFN12, SLK, SLMAP, SMAD4, SMAP1, SMARCA2, SMARCE1, SMC4, SMC6, SMCP, SMDT1, SMIM12, SMIM30, SMN1, SMOC2, SMPD2, SMPX, SMUG1, SNAP23, SNAPC2, SNCA, SNRNP27, SNRPA1, SNTN, SNU13, SNW1, SNX2, SOD1, SOD3, SP3, SPAG8, SPARC, SPARCL1, SPATA9, SPATS2, SPDYE17, SPDYE8, SPEM2, SPG21, SPINK6, SPRR3, SPRY3, SPRYD4, SPTAN1, SPTBN1, SPTLC1, SPTLC2, SPX, SPZ1, SQSTM1, SRA1, SRF, SRP68, SRP72, SRSF4, SSBP2, SSH3, ST6GALNAC1, ST6GALNAC3, ST8SIA2, ST8SIA6, STAM, STARD5, STC1, STX11, STX2, STX7, STYK1, SULF2, SULT6B1, SUPT20H, SUPT4H1, SURF1, SVIL, SYNPO2L, SYT12, TAB3, TACC1, TACO1, TADA1, TADA2A, TAF7, TAF9B, TAFA2, TANGO2, TAPT1, TAS2R42, TBC1D10A, TBC1D15, TBC1D3, TBC1D3C, TBC1D3E, TBC1D3G, TBC1D3K, TBCB, TBCC, TBL1XR1, TBL2, TBX2, TC2N, TCEA3, TCEAL9, TCF7L2, TCIM, TCN2, TCTN2, TDG, TDRKH, TEK, TENM3, TENT5C, TERF2IP, TET1, TET3, TEX13A, TEX29, TFEC, TFG, TFPT, TGFBR2, TGM4, TGOLN2, THAP6, THAP7, THOC3, THOC6, TIGD2, TIGD7, TIMM17A, TIMM50, TIMM8B, TIMMDC1, TIMP3, TKT, TLCD5, TM2D2, TMCC1, TMED5, TMEM106B, TMEM108, TMEM126A, TMEM138, TMEM139, TMEM140, TMEM144, TMEM150A, TMEM161B, TMEM167B, TMEM175, TMEM176A, TMEM176B, TMEM177, TMEM198, TMEM209, TMEM38B, TMEM45A, TMEM45B, TMEM60, TMEM63B, TMEM86A, TMOD1, TMPRSS11E, TMPRSS11F, TMX1, TNFSF10, TNFSF11, TNFSF13B, TNNT3, TOM1L1, TOMM22, TOX3, TOX4, TP53, TP53TG3B, TP53TG3C, TPBG, TPM1, TPM2, TPM4, TPPP3, TRAF3, TRAF3IP3, TRAPPC11, TRAPPC2L, TRAT1, TRDN, TRH, TRIM14, TRIM39-RPP21, TRIM59, TRIM64B, TRMT9B, TRPV4, TSLIG1, TSNAX, TSPAN18, TSPAN31, TSPAN8, TSPYL2, TTBK2, TTC3, TTC32, TTLL6, TTLL9, TUBB1, TUBG2, TUFT1, TULP4, TXK, TXNRD1, TYROBP, TYSND1, U2AF1, UACA, UBA2, UBA5, UBALD2, UBASH3B, UBE2A, UBE2D2, UBE2D3, UBE2L5, UBE2M, UBE2W, UBL7, UBLCP1, UFD1, UFM1, UFSP1, UGP2, UGT2B4, ULK4, UPF3A, UPP2, USE1, USP16, USP26, USP27X, USP30, USP36, USP6NL, USP9X, UTP18, UTP4, UTRN, UXT, VAMP2, VAMP3, VAPA, VAT1, VAV3, VBP1, VCL, VDAC2, VEGFC, VN1R1, VN1R3, VOPP1, VPS25, VPS33A, VPS35L, VPS37A, VRK3, VTA1, VWA5A, WARS2, WASF2, WBP11, WDR88, XKR9, YEATS2, YJU2B, YLPM1, YOD1, YRDC, YY1AP1, ZBED5, ZBTB10, ZBTB24, ZBTB39, ZBTB46, ZC2HC1A, ZCCHC4, ZDHHC1, ZDHHC13, ZDHHC23, ZDHHC9, ZEB1, ZFAND6, ZFP82, ZFPM2, ZKSCAN7, ZMIZ1, ZMYND8, ZNF280D, ZNF331, ZNF441, ZNF449, ZNF479, ZNF507, ZNF512, ZNF554, ZNF596, ZNF609, ZNF620, ZNF627, ZNF682, ZNF75A, ZNF780A, ZNF789, ZNF829, ZNF837, ZNF880, ZNF91, ZNRD2, ZP3, ZP4, ZPBP, ZSCAN1, ZSWIM1, ZSWIM7

Column: 439_2020_2248_MOESM2_ESM.xlsx-Table_S3_SPLICE_in_PE_3-Unnamed_5
Caption: Supplementary file2 (XLSX 1394 KB)
Genes (714): A2M, AASDH, ABCA6, ABHD5, ABI3BP, ACBD5, ACER3, ACOXL, ACP2, ACSS3, ACTN4, ADAM2, ADAM22, ADAMTS3, ADAMTS9, ADCK2, ADGRF5, ADGRG6, ADGRL2, ADGRL3, AFF3, AGPAT5, AHSA1, AIMP1, AK2, AKT2, ALAS2, ALDH9A1, ALOX5AP, ANK3, ANKRD33, ANKRD36, ANKRD36C, ANXA3, AOAH, AOX1, AP1S3, AP4E1, APAF1, APBB2, APPBP2, AQP3, ARG1, ARHGAP17, ARHGAP29, ARHGAP42, ARHGAP45, ARID4A, ARL4C, ART4, ASB13, ASB6, ATAD2B, ATG2B, ATG7, ATL2, ATP1A1, ATP1A3, ATP1A4, ATP4A, ATP5PO, ATP6V0E2, ATXN3, AVL9, BAIAP2, BAX, BCAP29, BCAP31, BHLHE40, BIN2, BLCAP, BMP4, BRDT, BRIX1, BTBD16, BTK, C12orf42, C12orf75, C18orf54, C1R, C3orf52, C5orf47, CA10, CACNA1C, CADM3, CALB1, CALD1, CAP2, CAPZA2, CAST, CATSPERB, CCBE1, CCDC141, CCDC150, CCDC169, CCDC178, CCDC190, CCDC30, CCHCR1, CCSAP, CD33, CD59, CD83, CDK14, CDKN1A, CEP120, CEP15, CEP97, CERS2, CHD8, CHRFAM7A, CIDEC, CIITA, CISH, CKAP2L, CLDN1, CLDN16, CLDN8, CLEC12A, CLIP4, CNOT2, CNOT7, COA8, COL27A1, COL4A1, COL4A2, COL5A1, COL6A3, COPB1, COPS5, CORO2A, CPA6, CPXM2, CR1, CRABP2, CREB3L2, CREB5, CREBRF, CRIP1, CRX, CRYBG3, CSH1, CSH2, CSHL1, CSNK1E, CSTPP1, CTNNA1, CTNNAL1, CUBN, CX3CR1, CYB561A3, CYP19A1, DBF4, DBT, DDAH1, DDX11, DDX17, DDX3X, DDX3Y, DDX43, DDX59, DECR2, DENND2B, DEPDC5, DERL3, DGLUCY, DHRS2, DHX29, DIO2, DIS3L2, DNAH17, DNAJC10, DNAJC13, DNM2, DPEP1, DPP4, DPY19L4, DPYD, DRC7, DST, DUSP6, DYM, DYNC1I1, DYNC2H1, ECE1, EEA1, EGLN1, EGLN3, EIF1AY, EIF2AK3, ELMO1, ELP2, ELP6, ENPP1, ENPP2, ENSA, EPB41L3, EPHA7, ERC2, ERCC4, ERO1A, ESRRG, ETFRF1, EXO1, EXOC4, FAM13A, FAM184A, FAM227B, FANCI, FAR2, FBN1, FBXW11, FCGR2A, FCGR2C, FER1L5, FERMT3, FERRY3, FHL1, FLII, FLNB, FLT1, FLT4, FMN1, FN1, FNBP4, FNDC3B, FRMD4A, FRS2, FRY, FSD1L, FSTL3, GAB2, GABARAPL1, GABRB1, GABRB3, GALNT11, GAS2, GAST, GATB, GBA1, GCLM, GDA, GIGYF2, GM2A, GNGT2, GNL2, GNPAT, GOLGA8B, GOLGA8G, GOLGA8M, GOLGA8R, GOLGA8S, GOLT1B, GPATCH8, GRAMD2B, GSTCD, GSTM1, GTF3C3, GTPBP10, GULP1, H1-3, HACD3, HBA2, HBD, HEATR6, HERC4, HLA-DRA, HLX, HMGN1, HPCAL1, HPD, HPS3, HSD11B2, HSPA13, HSPD1, HSPG2, HTRA4, HUWE1, IBSP, ICA1, ICE2, IFT74, IFT88, IGF2, IGFBP5, IKBKE, IL13RA2, IL18BP, IL1R2, IL2RB, INPP5F, INSL4, IP6K2, ITGA2B, ITPR3, ITPRIPL1, ITSN2, JAM2, JAM3, JMJD1C, KALRN, KANSL1, KDM5D, KDR, KIAA0586, KIAA1549, KIF1B, KIF21A, KIF6, KLRD1, KMT5B, KRT19, LAMP2, LCA5, LCP1, LDHA, LEPROTL1, LGALS8, LIMCH1, LLGL2, LRGUK, LRIF1, LRP1B, LRRC37A, LRRC37A2, LRRC37A3, LRRC40, LRRC49, LRRC7, LSM14B, LTBP1, LY6G6C, LY9, LYPD5, MALRD1, MAP4K3, MAPK8, MARCO, MDFIC, MEAK7, MECR, MED20, MEMO1, METTL5, METTL6, METTL8, MFAP4, MFGE8, MFSD2B, MFSD8, MICAL3, MICU3, MIER1, MIMS1, MKLN1, MMADHC, MME, MOBP, MPDZ, MRC2, MRPL43, MRS2, MS4A4A, MTMR14, MTRR, MUC4, MXI1, MYH13, MYL6, MYLK, MYO3A, NAA11, NAALADL2, NAE1, NAIP, NASP, NCBP3, NCKAP1, NCOA6, NCOR2, NDRG1, NDUFS4, NEB, NECTIN4, NEDD4, NEDD4L, NEK1, NFXL1, NID1, NIN, NIPAL1, NIPAL2, NLK, NMRAL1, NNAT, NOS1, NPEPPS, NPFFR2, NPIPB11, NR1D2, NR3C2, NRCAM, NREP, NRIP1, NT5DC3, NTRK2, NVL, OBSL1, OCEL1, ODF2L, OGN, OIT3, ORC4, OXCT1, P4HA1, PAPPA2, PARN, PAWR, PBRM1, PCDH11X, PCDH11Y, PCLO, PDS5B, PECAM1, PER3, PEX3, PGC, PGGT1B, PHACTR2, PHC3, PHF21A, PICALM, PIGW, PIK3AP1, PIK3CB, PIK3R4, PIP5K1B, PKM, PLA2G2F, PLA2R1, PLAC1, PLAC8, PLEC, PLEKHA1, PLEKHA2, PLEKHA5, PLOD2, PMM2, PNISR, PNPT1, PODXL, POLB, POLE2, POLR3B, POSTN, PPIL3, PPP1R12A, PPP1R12C, PPP1R14B, PPP1R1C, PPP2R5A, PRAMEF11, PRAMEF13, PRAMEF25, PRAMEF27, PRAMEF4, PRAMEF5, PRAMEF9, PRG2, PRIMPOL, PRKAR1B, PRKD3, PRKDC, PRKG2, PRMT3, PROSER1, PRRX1, PRTG, PSD3, PSG1, PSG11, PSG4, PSG7, PSG8, PSMD10, PSMD13, PTPN3, PTPRB, PTPRC, PTPRF, PTPRS, PTPRT, PUS3, PXDN, QTRT2, RAB21, RAB8B, RABL2A, RAD51D, RAET1E, RALGAPA1, RASEF, RBL2, RBM25, RELCH, RETREG3, RFX6, RGP1, RIIAD1, RIOX2, RIPK4, RIPOR2, RNF17, RP2, RPAP3, RPS4Y1, RRAGD, RRM1, RYR2, SALL4, SAR1A, SASH1, SCAPER, SCCPDH, SCIN, SCP2, SCRG1, SDC1, SEC22A, SEC31B, SECISBP2, SELENOI, SELENOP, SEMA4C, SEMA5A, SEMA6A, SENP5, SENP6, SERINC2, SERPINB1, SERPINB4, SERPINE2, SERPING1, SERPINI1, SETX, SFXN3, SGIP1, SGO2, SH3BP5, SH3GL3, SH3PXD2A, SHANK3, SIGIRR, SKAP2, SKIC3, SLC19A3, SLC25A28, SLC25A35, SLC25A37, SLC26A7, SLC2A14, SLC2A3, SLC35A5, SLC35B4, SLC44A1, SLC6A8, SLC9A9, SLU7, SMIM19, SMUG1, SNAP23, SNRK, SNRPA1, SNX2, SORT1, SPARC, SPARCL1, SPDL1, SPDYE1, SPDYE16, SPDYE2B, SPDYE4, SPG21, SPINDOC, SPP1, SPRY4, SPTLC3, SPX, SRPK1, SRRM1, SRSF4, SRSF9, ST18, STARD13, STARD5, STARD8, STAT4, STRAP, SULF2, SYCP2, SYCP2L, SYNE1, SYT1, SYTL5, TAB3, TAF2, TAOK3, TAX1BP1, TBC1D15, TBC1D32, TBXAS1, TC2N, TCF4, TCTN1, TDRKH, TERT, TEX15, TFDP2, THAP7, THBS1, THOC1, THOP1, TIAL1, TIE1, TIGAR, TJP3, TLCD5, TLN2, TM2D3, TMBIM4, TMEM100, TMEM106C, TMEM131, TMEM134, TMEM176A, TMEM260, TMEM45A, TMEM45B, TMPRSS2, TMTC1, TMX3, TNC, TNFAIP2, TNFSF10, TOP1MT, TPM1, TPTE, TRANK1, TRAPPC11, TRAPPC13, TREM1, TRIM14, TRIP11, TRIP4, TRMT61B, TRMT9B, TSN, TTBK2, TTC3, TTC32, TTN, TUBGCP5, TUT4, TXK, TYROBP, U2AF1L4, UBA3, UBA5, UBE2D2, ULK2, UPRT, USO1, USP14, USP3, USP32, USP34, USP36, USP6NL, UTY, UVSSA, VPS13A, VPS45, VPS8, VRK2, VSTM1, VWA5A, VWCE, WBP1, WDR64, WDR93, XKR9, XPO7, XRN2, YTHDC1, ZBTB24, ZC2HC1A, ZCCHC17, ZDHHC9, ZEB1, ZFAND6, ZFP90, ZFPM1, ZMYND8, ZNF280D, ZNF292, ZNF322, ZNF438, ZNF474, ZNF554, ZNF638, ZNF677, ZNF765, ZNG1A, ZNG1E

Column: 439_2020_2248_MOESM2_ESM.xlsx-Table_S4_SPLICE_in_IUGR_3-Unnamed_5
Caption: Supplementary file2 (XLSX 1394 KB)
Genes (400): ABCA12, ABCD3, ACER3, ACOXL, ACTN4, ADAM2, ADAMTS3, ADCY8, ADGRE5, ADGRG6, ADGRL3, ADGRL4, AFF3, AGPAT5, AIF1L, ALAS2, ALB, ALDOA, ALDOC, AMPH, ANAPC1, ANGPT2, ANK3, ANXA4, AOX1, APOL4, ARHGAP42, ARHGAP45, ATAD5, ATP2C2, ATP8A2, ATXN3, ATXN3L, BAIAP2, BCL6, BHLHE40, BIN2, BTK, BTNL9, BZW1, C10orf71, C10orf90, C12orf75, CA10, CAGE1, CALM1, CAMKMT, CATSPERB, CAV2, CCAR2, CCBE1, CD2BP2, CD99L2, CFAP20DC, CFAP47, CGA, CGB1, CGB2, CGB7, CHIC2, CIITA, CLCN5, CLDN1, CLIC3, CLIC5, CLIP4, CLOCK, CMKLR2, COBLL1, COG6, COL27A1, CORO2A, CP, CPXM2, CR1, CRACD, CRHBP, CRX, CSPP1, CTSB, CX3CR1, CYBB, CYP11A1, CYP19A1, CYP1B1, CYP2J2, DCAF6, DCN, DCP2, DDAH1, DDX3Y, DENND2B, DERL2, DERL3, DIO2, DIPK2B, DIS3L2, DLGAP4, DNAH17, DNAJC10, DOCK8, DRAM2, EBI3, EEA1, EFCAB13, EIF1AY, EIF2S1, ELP2, ENG, ENPP1, ERICH1, ERO1A, ESRRG, EXO1, F10, FABP4, FAM184A, FCGR2A, FCGR2C, FGF12, FLNB, FLT1, FLT4, FMNL1, FN1, FRMD4A, FSTL3, GABRB1, GALNT11, GALNT2, GAPDH, GARIN2, GAS2L3, GATB, GBA1, GBP3, GFI1, GLRX, GLYATL1, GPX3, GRAMD1B, GRN, GSTCD, GSTM3, GTSF1, GUCY2F, HBB, HCFC2, HEATR6, HEXB, HIGD1A, HK2, HLA-C, HNRNPA1, HORMAD1, HPF1, HPGD, HPSE, HTRA4, IARS2, IDS, IL1R2, IL33R, INHA, INHBA, INPP5F, INTS10, IP6K2, ITM2C, JAG1, KANTR, KATNA1, KDM5D, KDSR, KLHDC10, KRABD4, KRT19, KRTAP26-1, LAIR2, LCA5L, LDHA, LGSN, LHB, LHFPL4, LIMCH1, LIMD1, LIMS1, LMO3, LPL, LRRC61, LSG1, LTF, LUC7L3, MAP3K11, MAPK8, MAPKAP1, ME2, MED18, MEGF8, MID1, MME, MT1X, MT3, MTUS1, MUC16, MUC4, MYO1B, MYO7B, NCCRP1, NCF2, NDRG1, NDUFB5, NEBL, NEDD1, NEK11, NMI, NNAT, NOBOX, NOL8, NPFFR2, NPNT, NRG4, NTRK2, NUDT4, NUP85, OBSL1, ODAPH, OPRK1, OR51B5, P3H2, P4HA1, PA2G4, PAPPA2, PCYT1B, PDE1C, PDE4D, PDE7B, PDGFRA, PEX3, PHLPP2, PHYHIP, PIK3CB, PIK3R1, PKD1L2, PKM, PKN2, PLA2G12B, PLA2G2F, PLAAT3, PLAC1, PLAC8, PLEKHA5, PLIN2, PLOD2, PNPLA2, POLH, POMT2, POSTN, PPP1R1C, PPP1R2, PRAMEF11, PRAMEF25, PRAMEF27, PRAMEF4, PRAMEF5, PRAMEF9, PRG2, PRKD3, PROCR, PRR16, PRSS12, PSCA, PSG4, PSG7, PSMD13, PTPN12, QPCT, QRICH1, RAB15, RAMP2, RAN, RB1, RBFOX2, RBM23, RBM39, RBM48, RCAN1, RDH13, RFC4, RICTOR, RMDN2, RNASEH1, RNFT2, RNPC3, RSPH6A, SASH1, SCARB1, SDC3, SEC22A, SEC22B, SENP6, SERPINA3, SETX, SFXN3, SGK3, SGO2, SH3BP5, SH3PXD2A, SIAE, SIGLEC6, SIGMAR1, SIPA1L1, SLAMF6, SLC16A1, SLC19A1, SLC25A27, SLC28A1, SLC30A6, SLC38A9, SLC3A1, SLC6A8, SLC6A9, SLC7A10, SLCO2A1, SLCO2B1, SLCO4A1, SMARCA2, SMCHD1, SMPDL3A, SMUG1, SMURF2, SORT1, SPAG4, SPARC, SPON2, SPX, SRD5A3, SRSF1, SSR1, ST18, STARD13, STK4, SULT1A1, SULT1A2, SYCP1, SYCP2L, TACR3, TARDBP, TBK1, TC2N, TCAF2, TEX47, TF, TFPI, TFPI2, TGIF1, THBS1, THSD4, TIAM1, TIMP1, TIMP3, TLCD5, TMEM117, TMEM161B, TMEM186, TMEM45A, TMEM87B, TPBG, TRAF3IP2, TREM1, TRIM14, TRMT9B, TRPM2, TTK, TTLL7, TUBA4A, TUT7, TXK, TXNDC15, TXNL4A, UBE3A, UBR2, UGDH, UGGT2, USO1, USP34, USP50, UTY, VPS8, WNK3, WRN, XRRA1, YTHDC1, ZBTB44, ZC2HC1A, ZFP14, ZFP90, ZMYM2, ZMYND8, ZNF37A

Column: 439_2020_2248_MOESM2_ESM.xlsx-Table_S5_cis_sQTL_FDR_0_05-Unnamed_5
Caption: Supplementary file2 (XLSX 1394 KB)
Genes (9): ACER3, CLDN1, CYP19A1, FNDC3B, LGALS8, NCKAP1, ORC4, PSG4, PSMD13

Column: 439_2020_2248_MOESM2_ESM.xlsx-Table_S6_trans_sQTL_FDR_0_05-Unnamed_5
Caption: Supplementary file2 (XLSX 1394 KB)
Genes (8): ACER3, ARHGAP45, ATG2B, CYP19A1, LGALS8, NCKAP1, PSMD13, TXK

Column: 439_2020_2248_MOESM2_ESM.xlsx-Table_S7_Primers-Supplementary_Table_S7
Caption: Supplementary file2 (XLSX 1394 KB)
Genes (11): ACOXL, CA10, CAP2, CLDN1, CPXM2, FLT1, FSTL3, LGALS14, TIE1, TNFRSF1B, TXK
